Paper: PMC12491262
Gene lists read by software from the paper's tables and supplementary files (Rummagene). Names were converted to human gene symbols, whatever the organism studied; row order is not kept.

Column: Table1.xlsx-Table_S1-Supplementary_Table_S1_A_total_of_1_181_genes_significantly_associated_with_tumor_biology
Genes (1180): A4GALT, ABHD3, ABL1, ACAA1, ACAD8, ACADS, ACAT1, ACE, ACTN1, ACTN2, ACTN4, ACVRL1, ADAM12, ADAM19, ADAM28, ADAM8, ADAMDEC1, ADAMTS2, ADAMTS3, ADAMTS5, ADCY8, ADNP, ADORA1, ADRA1B, AEBP1, AGBL3, AGL, AGPAT2, AGR2, AHCTF1, AICDA, AIM2, AKAP9, ALCAM, ALDH1A3, ALS2CL, AMFR, AMIGO2, AMPD3, ANAPC13, ANKRD11, ANKRD36, ANKZF1, ANTXR1, ANXA10, AP3D1, APC2, APOBEC3F, AREG, ARFGAP3, ARFGEF2, ARHGAP1, ARHGAP12, ARHGAP26, ARHGAP28, ARHGEF12, ARHGEF7, ARL14, ARL2, ARL4C, ARMC1, ARMCX6, ARPC4, ARSJ, ASCC3, ASPN, ATM, ATP1B1, ATP2A3, ATP6V0A1, ATP6V1A, ATP6V1C1, ATP6V1D, ATP6V1H, ATP8B2, ATR, AVPR1A, AVPR2, AXIN1, AZU1, B3GNT3, B4GALT6, BACE2, BAG4, BAG5, BAIAP2L2, BATF, BCAS1, BCCIP, BCL11B, BCL2L1, BEX1, BFSP1, BGN, BICC1, BICD2, BLNK, BLVRB, BLZF1, BMP1, BMP7, BMP8A, BTBD3, BTG2, BZW1, C17orf75, C1QTNF1, C1R, C3orf52, CA11, CACNA1F, CACNA2D1, CALB2, CALD1, CAPN5, CAV2, CBFB, CBL, CCL11, CCL16, CCL19, CCL27, CCND1, CCNG2, CCNJ, CCNL2, CCR6, CCR7, CD164, CD177, CD180, CD19, CD200, CD22, CD248, CD28, CD38, CD3D, CD3E, CD3G, CD47, CD5, CD6, CD7, CD72, CD79A, CD79B, CD96, CDC40, CDC42BPB, CDC42SE1, CDH11, CDH17, CDH20, CDK7, CDK8, CDKL3, CDON, CEACAM4, CEBPZ, CEMP1, CENPB, CEP290, CEP70, CEP76, CEPT1, CETN3, CHD9, CHGA, CHL1, CHM, CHPT1, CHRM3, CHRM4, CHST10, CHST2, CHST3, CHSY1, CIB1, CIDEB, CILP, CLCN5, CLDN11, CLDN7, CLEC11A, CLEC2D, CLIC4, CLIP2, CLMN, CLSTN1, CNIH3, CNN2, CNOT1, CNOT2, CNTF, CNTN1, CNTN2, CNTN5, COL10A1, COL11A1, COL15A1, COL16A1, COL17A1, COL18A1, COL1A1, COL1A2, COL3A1, COL4A1, COL4A2, COL5A1, COL5A2, COL5A3, COL6A1, COL6A3, COL8A2, COMP, COPS2, COPS6, COPZ2, CORIN, CORO1A, CPLX3, CPT1A, CR2, CRLF2, CRMP1, CRNN, CROT, CRP, CRYBA1, CRYBA4, CST1, CST2, CST4, CST8, CTLA4, CTNNA1, CTSK, CUL4A, CXCL10, CXCL11, CXCL13, CXCL6, CXCL9, CXCR3, CYP2C18, CYP2U1, CYP4F12, CYP7A1, DACT1, DBP, DCLRE1C, DCTN1, DCTN4, DDAH2, DDC, DDIT3, DDX24, DEF6, DEFB1, DEK, DENND1C, DGKA, DGKH, DHX40, DIAPH1, DICER1, DIO2, DMPK, DNAJB6, DNAJC10, DNAJC9, DND1, DNM1, DOC2B, DOK5, DPY19L1, DPYSL3, DRD4, DSC1, DTNA, DUOX2, DUSP10, DUSP21, DUSP5, DUSP7, DVL3, DYRK1B, DYRK2, DYSF, DZIP1, EAF2, EBF2, EBI3, EBP, ECE1, ECH1, ECM1, EEA1, EEF1D, EFEMP1, EFNA2, EFS, EHD1, EHD3, EHHADH, EIF4G1, EIF4G3, ELK4, EMILIN1, EML4, ENOSF1, EPB41L1, EPHB6, EPN1, ERC1, ERN2, ESM1, ETNK1, ETV2, EXOSC1, F2RL2, F5, FA2H, FADS3, FAM3C, FAM53B, FAM76A, FANCF, FANCL, FAP, FASTKD3, FBLN2, FBXO9, FCGR1A, FCRL2, FGD6, FGF17, FGF18, FHL2, FHOD3, FJX1, FKBP11, FKBP8, FKBP9, FLNA, FLNC, FMO1, FN1, FNBP1L, FNDC3A, FOSL2, FOXC1, FOXC2, FRK, FSCN1, FSCN3, FST, FSTL1, FSTL3, FUT2, FUT3, FXYD2, FXYD3, FZD2, FZD3, GABRA6, GABRB2, GABRP, GADD45A, GALNT7, GALR2, GAS2L1, GCNT2, GCNT3, GDF5, GDPD5, GFI1, GFPT2, GGPS1, GIPC1, GJB3, GJC1, GKN1, GLB1L, GLI3, GLO1, GLRA1, GLRA2, GLS, GLT8D2, GMCL1, GMDS, GMPR, GNA13, GNAI2, GNAQ, GNAT3, GNAZ, GNPTAB, GOLGA4, GPC1, GPR157, GPR161, GPR162, GPR173, GPR176, GPR18, GPR25, GPR27, GPR3, GPR32, GPR4, GPX7, GREM1, GRID2, GRIK5, GRIN2D, GSG1, GSN, GSTM1, GSTM2, GSTM4, GTF2H5, GTPBP4, GTPBP6, GUCA2A, GUK1, GYPC, GYS2, HAO1, HAT1, HCFC1R1, HCRTR1, HDAC11, HDAC2, HEMK2, HERPUD1, HES1, HEXA, HEYL, HGD, HGF, HIC1, HIPK3, HLA-DOA, HLA-DOB, HOMER1, HOMER3, HOXA3, HOXB2, HOXB3, HOXB5, HOXB6, HOXD9, HPCAL1, HRC, HRH1, HS2ST1, HS3ST3A1, HSD17B2, HSPB6, HTR2B, HTRA1, HUWE1, HYI, IARS2, IBSP, ICAM1, ICAM3, ICAM4, IDI1, IER3, IFNA14, IFNA5, IFNA8, IFNG, IFRD1, IFT81, IGF1, IGFALS, IGFBP5, IGLL1, IGSF3, IKBKE, IKZF3, IL16, IL18BP, IL1R2, IL1RAP, IL21R, IL2RA, IL2RG, IL5, ING2, INHBA, INHBB, INPP4A, INSL6, IQSEC2, IRF4, ISG20, ISLR, ITFG1, ITGA2, ITGA5, ITGAV, ITGB1BP1, ITGB3BP, ITGB7, ITK, ITM2C, ITPKC, JRKL, KCNA2, KCNC3, KCNC4, KCNJ8, KCNMB1, KCNMB4, KCNQ4, KCNS1, KCNV1, KCTD15, KIF1B, KIF21B, KIF26B, KITLG, KLF12, KLF5, KLK14, KRAS, KRT14, KRT33A, KRTAP4-7, KTN1, L2HGDH, LACTB2, LAG3, LAMB1, LAX1, LBR, LCK, LCN2, LECT2, LEF1, LFNG, LGALS1, LGALS4, LGR4, LIF, LILRB4, LIMD2, LIME1, LIPG, LMAN1, LMAN2, LONRF3, LOX, LOXL1, LOXL2, LPA, LPIN1, LRBA, LRCH1, LRRC15, LRRC17, LRRC40, LRRC8B, LRRK1, LTBP1, LTF, LUM, LUZP2, LUZP4, LY9, LYL1, LYPLA1, MAG, MAGEC3, MAN2A2, MAP3K1, MAP3K11, MAP4K1, MAPK11, MAPK3, MAPRE3, MASP1, MAST1, MATCAP2, MAZ, MBNL1, MC5R, MCAM, MCC, MCCC1, MCCC2, ME1, MED31, MEF2A, MEF2D, METTL3, METTL5, MFAP2, MFAP5, MFGE8, MFN1, MFN2, MIA, MID2, MKKS, MKRN3, MLF1, MLNR, MMP10, MMP11, MMP13, MMP2, MMP7, MMP9, MN1, MNAT1, MORF4L1, MORF4L2, MOXD1, MPDU1, MPST, MR1, MRAS, MRPL41, MS4A1, MSC, MSMB, MST1R, MTA1, MTAP, MTDH, MTHFD2L, MTIF2, MTMR2, MTRF1, MUC13, MUC4, MUC5AC, MUC5B, MVK, MXRA5, MXRA7, MXRA8, MYBPC2, MYF5, MYH1, MYH3, MYH7B, MYH9, MYL2, MYO6, N4BP1, NACA, NBL1, NCKAP1, NES, NET1, NFAT5, NFE2, NFE2L1, NFIB, NFKBIE, NFKBIL1, NGRN, NID1, NID2, NKX3-1, NMI, NMNAT2, NNAT, NNT, NOL8, NOS1, NOVA2, NOX4, NPAS2, NPFF, NPM1, NPPC, NR0B2, NR1H4, NRP1, NRXN2, NT5C2, NTN1, NTSR2, NUBPL, NUCB1, NUDC, NUDCD3, NUDT6, NUP153, NUP88, NVL, NXPH3, OAT, OFD1, OGDH, OLFM4, OLFML2B, OMD, OMP, OR10H2, OR10J1, OR2B2, OR6A2, OSBPL3, OSMR, P2RX5, P2RY10, PADI4, PAK1IP1, PAK2, PAPOLA, PAQR3, PARG, PARVB, PASK, PAX5, PAX7, PAX8, PBX1, PCBP4, PCDH7, PCDHA10, PCDHGA3, PCDHGA8, PCDHGC3, PCOLCE, PDC, PDCD10, PDE1A, PDE1C, PDE3A, PDE5A, PDGFB, PDGFD, PDGFRA, PDGFRB, PDGFRL, PDK3, PDLIM7, PDPN, PDPR, PEA15, PECR, PEX11A, PF4, PFDN4, PGAM2, PGF, PGM3, PHB1, PHC2, PHEX, PHF14, PHIP, PHLDA1, PHLDA2, PHLDA3, PHYH, PHYHIP, PI3, PIGN, PIK3R5, PIM2, PIP5K1C, PKN1, PKN2, PLA2G2D, PLA2G5, PLA2G7, PLAT, PLAU, PLCG2, PLEKHA4, PLEKHB2, PLS1, PLVAP, PLXDC1, PLXND1, PMCH, PNMT, PNN, PNOC, POF1B, POGK, POGZ, POLR2L, PON2, POR, POT1, POU1F1, POU4F2, PPARGC1A, PPCS, PPFIA1, PPP1R10, PRDM1, PRDM11, PRG3, PRKAA1, PRKCE, PRKCSH, PRKG1, PRMT3, PRPF3, PRPF39, PRRG3, PRRX1, PRSS2, PRSS23, PSCA, PSG2, PSMA3, PSMC6, PSMD10, PSME4, PSTPIP1, PTBP2, PTCRA, PTEN, PTMS, PTP4A3, PTPN11, PTPN14, PTPN7, PTPRCAP, PTPRF, PTPRH, PTPRK, PTPRS, PXDN, PYGO1, RAB11B, RAB1A, RAB1B, RAB3D, RAB3IL1, RAB5A, RAI14, RALGPS2, RAN, RANBP17, RAP2B, RAPGEF1, RARA, RARG, RARRES2, RASA1, RASA2, RASA3, RASGRP1, RASSF8, RBBP8, RBM12B, RBM39, RBPJ, RCN2, RCN3, RECQL, REL, RELA, RELB, RFX5, RGS1, RGS11, RGS4, RHEB, RHOBTB1, RHOH, RNASET2, RNF38, RNF6, RNPEPL1, ROBO1, ROR2, RPE, RPE65, RPL37A, RPL7, RPS11, RPS24, RPS27, RPS6KA3, RRAS2, RRN3, RSRC2, RTN2, S100P, SACK1E, SACS, SCAMP1, SCARB1, SCFD1, SCGB2A1, SCN2B, SCN9A, SCO2, SDHD, SDK2, SEC14L1, SEC23A, SEMA4D, SEMA4G, SEMA6A, SERGEF, SERPINA4, SERPINB3, SERPINB4, SERPINE1, SERPINF1, SERPINH1, SF3A2, SFRP4, SGCB, SGSH, SH2D1A, SH2D3C, SH3BP1, SH3GLB2, SIAH1, SIDT1, SIDT2, SIGLEC6, SIRPG, SIT1, SIX5, SKIC8, SKIL, SLAMF1, SLAMF7, SLC11A1, SLC12A1, SLC12A8, SLC13A2, SLC16A2, SLC17A3, SLC1A2, SLC25A23, SLC25A4, SLC26A4, SLC27A6, SLC2A1, SLC2A10, SLC30A1, SLC30A4, SLC30A9, SLC35F5, SLC36A1, SLC43A1, SLC44A4, SLC4A7, SLC4A8, SLC5A1, SLC5A3, SLC5A7, SLC6A11, SLC6A13, SLC6A9, SLC7A1, SMC3, SMCHD1, SMPD3, SMPX, SMTN, SNAI1, SNAI2, SNAP23, SNCB, SNX13, SNX5, SNX7, SORBS3, SOX14, SOX9, SPARC, SPAST, SPHK1, SPIB, SPINK1, SPOP, SPSB1, SREBF2, SRPX2, SRY, SS18L1, SSBP3, SSPN, SSR4, ST13, ST6GAL1, STK3, STK38L, STK39, STMN2, STUB1, STXBP1, SUB1, SULF1, SULT2B1, SUMO1, SWAP70, SYDE1, SYF2, SYN1, SYNGR1, SYP, SYPL1, SYT2, TAAR2, TAF15, TAF1A, TAGLN, TAP1, TAPBP, TARBP1, TAS2R13, TAS2R16, TAS2R9, TAX1BP1, TBC1D19, TBL2, TCAP, TCEA1, TCF12, TCF15, TCF7, TCN1, TDG, TDO2, TEF, TES, TESC, TFB2M, TFF1, TGFB3, TGFBI, THAP10, THBS2, THNSL1, THRB, THSD4, THY1, TIGD6, TIMP1, TIMP4, TINAGL1, TLK1, TLN1, TM2D1, TM4SF1, TM4SF4, TMED10, TMED5, TMEM109, TMEM156, TMEM41B, TMEM45A, TMEM62, TMPRSS3, TMPRSS4, TNFAIP6, TNFRSF17, TNFRSF9, TNS1, TNXB, TOM1L1, TOM1L2, TOR1AIP1, TPD52L1, TPM2, TPR, TPRKB, TPSD1, TPST1, TRAF3IP2, TRAF3IP3, TRAF5, TRAM1, TRAM2, TRAT1, TRIM29, TRIP10, TRO, TRPS1, TSPAN1, TSPAN32, TSPAN8, TSSK2, TTC13, TUB, TUBG2, TUBGCP5, TWIST1, UAP1, UBASH3A, UBE2V2, UBE2W, UBE4A, UBQLN3, UCP1, UGP2, UNC5B, UPF3B, UQCRC2, USP13, USP2, USP29, VAMP1, VAT1, VCAM1, VCL, VCPIP1, VGLL1, VILL, VLDLR, VNN1, VPREB3, VPS13A, WBP2, WDR1, WNT10B, WRN, XBP1, XPO1, XRCC5, XYLT1, YEATS4, YIPF6, YOD1, YTHDC1, ZAP70, ZBP1, ZBTB10, ZBTB33, ZBTB44, ZBTB7A, ZDHHC17, ZFP36L1, ZMYM1, ZNF117, ZNF135, ZNF140, ZNF141, ZNF146, ZNF148, ZNF157, ZNF165, ZNF184, ZNF195, ZNF215, ZNF254, ZNF267, ZNF292, ZNF329, ZNF343, ZNF354A, ZNF426, ZNF43, ZNF460, ZNF468, ZNF528, ZNF532, ZNF551, ZNF557, ZNF580, ZNF593, ZNF609, ZNF613, ZNF623, ZNF675, ZNF85, ZYX
